Paper: PMC8807552 (part 4 of 8)
Source: Rummagene, which extracts columns of genes from supplementary tables. Genes are given as human symbols even where the study used another organism, and not in the table's order.

Column: Table5.XLSX-附表3-Unnamed_63
Caption: Click here for additional data file
Genes (159): ABCG2, ADAM17, ALOX5, ANGPT1, ANXA1, BACE1, BGLAP, BMP6, BST1, BTLA, C5, C5AR1, CALCA, CARD8, CASP1, CAT, CCL20, CCL5, CCR1, CCR2, CCR5, CCR6, CD19, CD28, CD36, CD4, CD40, CD40LG, CD44, CD80, CD86, CELA1, CHI3L1, COL2A1, COMP, CR1, CSF1, CSF1R, CTSB, CTSG, CTSK, CTSS, CX3CL1, CX3CR1, CXCL1, CXCL10, CXCL12, CXCL6, CXCR3, DDX39B, ELANE, FASLG, FCGR2B, FCGR3A, FCRL3, FOXP3, G6PD, GNAQ, GPI, HFE, HLA-A, HLA-DMB, HLA-DPB1, HLA-DRA, HMGB1, HMGCR, HSPA5, HSPD1, HTRA1, ICAM1, IFNB1, IL10RA, IL11, IL12B, IL13, IL16, IL17RA, IL18R1, IL21, IL23A, IL33, IL37, IL6R, IL6ST, IL7, INS, IRAK1, ITGAL, ITGB2, JUN, KLRK1, LECT2, LRRK2, LTB, LTF, MAFB, MAP3K8, MAPK14, MBL2, MCL1, MMP12, MMP13, MMP14, MMP2, MMP7, MMP8, MMP9, MTHFR, NFKB1, NLRP3, NOS2, NR4A2, OPRD1, OSM, PADI2, PDCD1, PDE4B, PDE4D, PIK3CG, PLA2G1B, PNP, PRKCB, PRKCD, PRTN3, PSMB9, PTH, RASGRP1, RIPK1, ROCK2, S100A8, S100A9, S1PR1, SELE, SERPINH1, SH2D1A, SIRT1, SLC11A1, SPP1, SRF, STAT1, STAT3, TEK, TF, TFRC, TGFB2, TGFB3, TIMP2, TLR2, TLR9, TNFAIP3, TNFAIP6, TNFRSF11B, TNFRSF13C, TNFSF13, TNFSF13B, TNIP1, TRAF1, VCAM1, XDH

Column: Table5.XLSX-附表3-Unnamed_64
Caption: Click here for additional data file
Genes (159): ALOX5, ANGPT1, ANXA1, ANXA5, BDKRB1, BDKRB2, BGLAP, BMP6, BST1, BTK, C4B, C5, C5AR1, CALCA, CARD8, CAT, CCL20, CCL3, CCN6, CCR2, CCR5, CCR6, CD19, CD28, CD36, CD4, CD40LG, CD44, CD69, CD79A, CD80, CD86, CELA1, CHI3L1, CILP, COL2A1, COMP, CR1, CSF2, CTSK, CTSS, CX3CL1, CX3CR1, CXCL1, CXCL10, CXCR3, ELANE, ENO1, ESRRA, FASLG, FCGR2A, FCGR2B, FCGR3A, FCGR3B, FCRL3, FOLR2, FOS, FOXP3, GPI, GZMB, HFE, HLA-A, HLA-DPB1, HLA-DRA, HLA-DRB5, HMGB1, HMGCR, HSPA5, HSPD1, ICAM1, IFNB1, IL11, IL12A, IL12B, IL13, IL16, IL18R1, IL1RAPL2, IL21, IL23A, IL32, IL33, IL37, IL6R, IL7, INS, ITGAL, ITGAV, ITGB2, JAM3, JUN, LRRK2, LTBR, LTF, MACIR, MAFB, MAPK14, MAPK8, MBL2, MMP12, MMP14, MMP2, MMP8, MMP9, MPO, MTHFR, NFKB1, NFKBIA, NLRP3, NOS2, NR4A2, P2RX7, PADI2, PDCD1, PDE4B, PDE4D, PIK3CD, PLA2G1B, PPARA, PPP1CB, PRKCB, PRKCD, PSMB9, PTGDR, PTGS1, PTGS2, REL, RELB, RELN, RIPK1, ROCK2, S100A12, S100A8, S100A9, SELL, SFTPD, SGPL1, SH2D1A, SIRT1, SLC11A1, SRF, STAT1, STAT3, SYVN1, TEK, TFRC, TGFB2, TGFB3, TLR9, TNFAIP3, TNFRSF11A, TNFRSF11B, TNFSF13, TNFSF13B, TNIP1, TRAF1, TTR, VDR, WAS

Column: Table5.XLSX-附表3-Unnamed_65
Caption: Click here for additional data file
Genes (157): ADAM17, ALB, ANGPT1, APOH, BGLAP, BMP6, BST1, BTK, C4A, C5AR1, CALCA, CASP10, CCL3, CCN6, CCR1, CCR2, CCR6, CD28, CD36, CD4, CD40, CD44, CD80, CD86, CHI3L1, COL2A1, COMP, CR1, CR2, CSF1, CSF2, CSF2RA, CSF3, CTSB, CTSK, CX3CL1, CX3CR1, CXCL10, CXCL12, CXCL2, CXCL5, CXCR3, CXCR4, CXCR5, DDX39B, DEK, DHFR, ELANE, ESRRA, FASLG, FBN1, FCGR2A, FCGR2B, FCRL3, FLG, FLT1, FOLR2, FOS, FOXP3, FSTL1, GNAQ, GPI, HLA-A, HLA-C, HLA-DMB, HLA-DOA, HLA-DPB1, HMGB1, HSPA5, HSPB1, HSPD1, ICAM1, IFNB1, IL11, IL12A, IL12B, IL13, IL19, IL21, IL23A, IL6R, IL6ST, IL7, INS, IRAK1, ITGAV, ITGB2, JAM3, JUN, KLRK1, LRRK2, LTBR, MACIR, MAFB, MAP3K8, MAPK14, MMP12, MMP13, MMP14, MMP7, MMP9, MPO, MUC1, NFKB1, NFKBIA, NLRP12, NLRP3, OSM, PADI2, PDE4D, PIK3CD, PIK3CG, PLA2G1B, PLA2G2A, PNP, PPARA, PRKCB, PRKCD, PRTN3, PTGDR, PTGS2, PTH, RAG2, RASGRP1, REL, RELN, RIPK1, ROCK2, S100A12, S100A8, S100A9, S1PR1, SAA1, SELE, SELL, SFTPD, SH2D1A, SIRT1, SLC11A1, SPP1, SRF, STAT3, SYVN1, TAGAP, TEK, TFRC, TGFB2, TGFB3, TLR9, TNFRSF11A, TNFSF12, TNFSF13B, TNIP1, TSPO, TXNRD1, VCAM1, VDR

Column: Table5.XLSX-附表3-Unnamed_66
Caption: Click here for additional data file
Genes (165): ADAM17, AKR1B1, ALB, ALOX5, ANXA1, ANXA5, BACE1, BDKRB2, BLK, BMP6, BTK, BTLA, BTNL2, C5, C5AR1, CAT, CCL3, CCL5, CCR1, CCR2, CCR6, CD28, CD36, CD4, CD40, CD40LG, CD44, CD80, CD86, CELA1, CHI3L1, CILP, CLEC16A, CPT2, CR1, CR2, CSF1, CSF1R, CTSL, CTSS, CX3CL1, CXCL10, CXCL12, CXCL6, CXCR3, CXCR4, CXCR5, ELANE, ENO1, ESRRA, FBN1, FCGR2A, FCGR2B, FCGR3A, FCRL3, FLT1, FOLR2, FOS, FOXP3, FSTL1, G6PD, GNAQ, GZMB, HAS1, HFE, HGD, HLA-A, HLA-C, HLA-DPB1, HLA-DRA, HMGB1, HMGCR, HP, HSPB1, HSPD1, ICAM1, IFNB1, IL12A, IL12B, IL13, IL17RA, IL19, IL1RAPL2, IL21, IL22, IL23A, IL6R, IL6ST, IL7, INS, ITGA4, ITGAL, ITGAM, ITGAV, ITGB2, JAM3, JUN, LTF, MACIR, MAFB, MAP3K8, MAPK12, MAPK14, MAPK8, MICB, MMP12, MMP14, MMP2, MMP8, MMP9, MTHFR, NFKBIA, NOS2, NR3C1, NR4A2, OPRD1, OSM, P2RX7, PADI2, PIK3CD, PIK3CG, PLA2G1B, PNP, PRKCB, PRKCD, PRTN3, PTGS1, PTH, RAG2, RASGRP1, REL, RELN, RIPK1, ROCK2, S100A12, S100A8, S100A9, S1PR1, SAA1, SELE, SFTPD, SGPL1, SH2D1A, SIRT1, STAT1, SYVN1, TAP2, TEK, TF, TFRC, TGFB2, TGFB3, TIMP1, TINAGL1, TLR9, TNFAIP3, TNFRSF11A, TNFRSF13C, TNFSF13B, TNIP1, TRAF1, TSPO, VCAM1, VDR, WAS

Column: Table5.XLSX-附表3-Unnamed_67
Caption: Click here for additional data file
Genes (158): ADAM17, AKR1B1, ALB, ALOX5, ANGPT1, ANXA1, APOH, BDKRB2, BGLAP, BLK, BST1, BTK, BTLA, BTNL2, C4B, C5, C5AR1, CALCA, CARD8, CAT, CCL20, CCL3, CCL5, CCR1, CCR2, CCR5, CCR6, CD36, CD4, CD40, CD40LG, CD44, CD80, CD86, CHI3L1, CLEC16A, COMP, CR1, CSF1, CSF1R, CSF2, CSF3, CTSB, CTSG, CTSS, CX3CR1, CXCL10, CXCL12, CXCL6, CXCR3, CXCR5, DDX25, ELANE, ENO1, ESRRA, FASLG, FCGR2A, FCGR2B, FCGR3A, FLG, FLT1, FOLR2, FOS, FOXP3, FSTL1, GPI, HFE, HLA-A, HLA-DMB, HLA-DOA, HLA-DPB1, HLA-DRA, HMGB1, HMGCR, HP, HSPB1, HSPD1, HTRA1, IFNB1, IL11, IL12A, IL13, IL17RA, IL21, IL23A, IL33, IL6R, IL6ST, ITGAL, ITGAM, ITGAV, ITGB2, JAM3, JUN, LTB, MAFB, MAP3K8, MAPK14, MCL1, MMP14, MMP2, MMP8, MMP9, MPO, MTHFR, MUC1, NFKB1, NFKBIA, NLRP12, NLRP3, NOS2, NPSR1, OSM, PADI2, PDCD1, PDE4B, PDE4D, PLA2G1B, PLA2G2A, PPARA, PRKCD, PRTN3, PTH, RASGRP1, REL, RELB, RELN, ROCK2, S100A12, S100A8, S100A9, S1PR1, SAA4, SELE, SERPINH1, SGPL1, SIAE, SIRT1, SLC11A1, SPP1, SRF, STAT3, STEAP4, TEK, TF, TGFB2, TGFB3, TIMP1, TINAG, TLR1, TLR9, TNFAIP3, TNFAIP6, TNFRSF11A, TNFRSF13C, TSPO, WAS, XDH

Column: Table5.XLSX-附表3-Unnamed_68
Caption: Click here for additional data file
Genes (153): AAK1, ADAM17, ALB, ANGPT1, ANXA1, APOH, BLK, BMP6, BST1, BTK, BTLA, BTNL2, C5, C5AR1, CASP1, CAT, CCL3, CCR1, CCR5, CCR6, CD19, CD28, CD4, CD40, CD40LG, CD80, CD86, CHI3L1, COL2A1, COMP, CR1, CSF1, CSF1R, CSF2, CSF2RA, CSF3, CTSB, CTSG, CTSS, CX3CL1, CX3CR1, CXCL1, CXCL10, CXCL12, CXCL6, CXCR3, CXCR4, DDX25, ELANE, ENO1, ESRRA, FBN1, FCGR2A, FCGR2B, FCRL3, FLT1, FOS, FOXP3, GPI, HAS1, HLA-A, HLA-C, HLA-DOA, HLA-DRA, HMGB1, HMGCR, HP, HSPA5, HSPD1, ICOS, IFNB1, IL11, IL12A, IL12B, IL13, IL1RAPL2, IL21, IL23A, IL6R, IL6ST, IL7, INS, IRAK1, ITGA4, ITGAV, ITGB2, KLRK1, LRRK2, LTBR, LTF, MAPK14, MICB, MMP12, MMP14, MMP2, MMP8, MMP9, MPO, MUC1, NFKB1, NFKBIA, NLRP3, NOS2, NR3C1, NR4A2, OSM, PDE4B, PIK3CD, PIK3CG, PLA2G1B, PLA2G2A, PNP, PRKCB, PRKCD, PTGDR, PTH, RAG2, RASGRP1, REL, RELB, RELN, RIPK1, S100A12, S100A8, S100A9, SERPINH1, SFTPD, SGPL1, SIRT1, SPP1, SRF, STAT1, STAT3, SUPT20H, SYVN1, TEK, TF, TFRC, TGFB2, TIMP1, TIMP2, TNFAIP3, TNFAIP6, TNFRSF11A, TNFSF12, TNFSF13, TNFSF13B, TNIP1, TRAF1, TSPO, VCAM1, VDR, XDH

Column: Table5.XLSX-附表3-Unnamed_69
Caption: Click here for additional data file
Genes (159): ADAM17, ADORA3, AKR1B1, ALB, ANGPT1, ANXA1, APOH, BACE1, BDKRB1, BLK, BTK, BTLA, BTNL2, C5, C5AR1, CALCA, CASP1, CASP10, CAT, CCL3, CCR2, CD19, CD4, CD40, CD40LG, CD44, CD80, CD86, CELA1, CHI3L1, CILP, COL2A1, COMP, CR1, CSF1R, CSF2, CSF3, CTSL, CTSS, CX3CL1, CX3CR1, CXCL1, CXCL10, CXCL12, CXCL5, CXCR4, DDX39B, DHFR, ELANE, FASLG, FCGR2A, FCGR2B, FLG, FLT1, FOS, FOXP3, FSTL1, G6PD, GAK, GNAQ, GPI, HAS1, HFE, HLA-A, HLA-DMB, HLA-DPB1, HLA-DRA, HLA-DRB5, HMGB1, HMGCR, HP, HSPA5, HSPB1, HSPD1, HTRA1, ICAM1, IFNB1, IL12A, IL12B, IL13, IL17RA, IL1RAPL2, IL23A, IL37, IL6R, IL6ST, IL7, INS, ITGA4, ITGAL, ITGAM, ITGAV, ITGB2, JUN, KLRK1, LRRK2, MACIR, MAFB, MAP3K8, MAPK14, MBL2, MMP12, MMP13, MMP14, MMP2, MMP8, MMP9, MPO, MTHFR, NFKB1, NFKBIA, NLRP3, NPSR1, OSM, PADI2, PIK3CG, PIWIL1, PLA2G1B, PNP, PRKCB, PRKCD, PSMB9, PTGDR, PTH, RASGRP1, REL, RELB, RELN, RIPK1, ROCK2, S100A12, S100A9, SELE, SELL, SERPINH1, SIRT1, SPP1, STAT1, STAT3, SYVN1, TEK, TF, TFRC, TGFB2, TGFB3, TIMP1, TLR9, TNFAIP3, TNFAIP6, TNFRSF11A, TNFSF12, TNFSF13, TNFSF13B, TRAF1, TSPO, TYR, VCAM1, VDR, WAS

Column: Table5.XLSX-附表3-Unnamed_70
Caption: Click here for additional data file
Genes (151): ADAM17, ALOX5, ANGPT1, ANXA1, ANXA5, APOH, BACE1, BDKRB1, BST1, BTK, BTNL2, C4A, C4B, C5, C5AR1, CAT, CCL20, CCL3, CCR2, CCR6, CD28, CD36, CD4, CD40, CD40LG, CD44, CD80, CD86, CHI3L1, COMP, CSF1, CSF1R, CSF2, CTSB, CTSS, CX3CL1, CX3CR1, CXCL10, CXCL5, CXCL6, CXCR3, CXCR4, DHODH, ELANE, ENO1, ERAP1, ESRRA, FASLG, FCGR3A, FLG, FLT1, FOXP3, GZMB, HAS1, HFE, HLA-A, HLA-DMB, HLA-DOA, HLA-DRA, HMGB1, HMGCR, HSPA5, HSPB1, HSPD1, ICAM1, ICOS, IFNB1, IL11, IL12A, IL12B, IL13, IL16, IL18BP, IL19, IL1R2, IL21, IL23A, IL33, IL37, IL6R, INS, IRAK1, ITGA4, ITGAV, ITGB2, JAM3, JUN, LTBR, LTF, MAFB, MAP3K8, MAPK14, MAPK8, MBL2, MCL1, MMP12, MMP14, MMP2, MMP9, MPO, MUC1, NFKBIA, NLRP3, NR3C1, PADI2, PDCD1, PIK3CG, PIWIL1, PIWIL2, PLA2G1B, PLA2G2A, PNP, PPARA, PPP1CC, PRKCB, PRKCD, PSMB9, PTH, RASGRP1, RELN, RIPK1, ROCK2, S100A12, S100A8, S1PR1, SELE, SGPL1, SIRT1, SLC11A1, SPP1, SRF, STAT1, STAT3, SYVN1, TAT, TEK, TF, TGFB3, TIMP1, TLR1, TLR9, TNFAIP3, TNFAIP6, TNFRSF11A, TNFRSF13C, TNFSF12, TNFSF13, TNIP1, TRAF1, VCAM1, XDH

Column: Table5.XLSX-附表3-Unnamed_71
Caption: Click here for additional data file
Genes (152): ABCG2, ACAN, ADAM17, AKR1B1, ALOX5, ANGPT1, ANXA1, ANXA5, APOH, BDKRB1, BGLAP, BLK, BTK, BTLA, BTNL2, C4A, C4B, C5AR1, CALCA, CARD8, CAT, CCL3, CCR1, CCR2, CD19, CD28, CD36, CD4, CD40, CD40LG, CD44, CD80, CD86, CHI3L1, COMP, CR1, CSF1, CSF1R, CSF2, CSF3, CTSG, CTSS, CX3CL1, CXCL10, CXCL12, CXCL2, CXCL5, CXCL6, CXCR3, DDX39B, ELANE, ENO1, FASLG, FCGR2A, FCGR3B, FCRL3, FLG, FLT1, FOS, FOXP3, FSTL1, GPI, GZMB, HAS1, HFE, HLA-DRB5, HMGB1, HMGCR, HP, HSPB1, IFNB1, IL11, IL12A, IL12B, IL13, IL16, IL18BP, IL1RAPL2, IL21, IL22, IL23A, IL33, IL6R, IL6ST, IL7, INS, IRAK1, ITGA4, ITGAM, ITGAV, ITGB2, JUN, KLRK1, LRRK2, LTBR, LTF, MAFB, MAP3K8, MAPK14, MICB, MMP2, MMP8, MPO, MTHFR, NLRP3, NPSR1, P2RX7, PADI2, PDE4A, PDE4D, PIK3CD, PIK3CG, PLA2G1B, PNP, PPARA, PPP1CC, PRKCB, PRKCD, PRTN3, PSMB9, PTH, RASGRP1, REL, RELN, RIPK1, ROCK2, S100A12, S100A8, SELE, SERPINH1, SFTPD, SIRT1, SLC11A1, SRF, TAGAP, TEK, TFRC, TGFB2, TGFB3, TIMP1, TLR9, TNFAIP3, TNFRSF11A, TNFRSF13C, TNFSF12, TNFSF13, TNFSF13B, TNIP1, TRAF1, VCAM1, VDR, WAS

Column: Table5.XLSX-附表3-Unnamed_72
Caption: Click here for additional data file
Genes (148): ADAM17, ALB, ALOX5, ANGPT1, ANXA1, ANXA5, BDKRB1, BGLAP, BLK, BMP6, BTK, BTLA, BTNL2, C4A, C5, C5AR1, CALCA, CAT, CCL3, CCN6, CCR2, CD19, CD28, CD4, CD40, CD40LG, CD44, CD80, CD86, CHI3L1, CPT2, CR1, CSF1, CSF1R, CSF2, CTSL, CX3CL1, CX3CR1, CXCL1, CXCL10, CXCL12, DDX39B, DHFR, ELANE, FASLG, FBN1, FCGR2B, FCGR3A, FCGR3B, FCRL3, FLT1, FOLR2, FOS, FOXP3, HLA-A, HLA-DPB1, HMGB1, HP, HSPA5, HSPB1, HSPD1, IFNB1, IL11, IL12A, IL12B, IL18R1, IL21, IL22, IL22RA1, IL23A, IL33, IL6R, IL7, INS, IRAK1, ITGAL, ITGAM, ITGAV, ITGB2, JAM3, JUN, KLRK1, LRRK2, LTB, LTF, MACIR, MAP3K8, MAPK14, MAPK8, MBL2, MICB, MMP2, MMP7, MMP8, MMP9, MPO, MUC1, NFKB1, NFKBIA, NLRP12, NLRP3, NOS2, NR4A2, OSM, P2RX7, PADI2, PDE4B, PIK3CD, PIK3CG, PLA2G1B, PNP, PPARA, PPP1CC, PRKCD, PRRC2A, PSMB9, PTGDR, PTH, RASGRP1, REL, RELB, RELN, RIPK1, S100A12, S100A8, S100A9, S1PR1, SELE, SERPINH1, SFTPD, STAT1, STAT3, TEK, TFRC, TGFB2, TGFB3, TIMP1, TNFAIP3, TNFAIP6, TNFRSF11A, TNFSF12, TNFSF13, TNFSF13B, TNIP1, TSPO, TTR, VCAM1, WAS

Column: Table5.XLSX-附表3-Unnamed_73
Caption: Click here for additional data file
Genes (143): ABCG2, ADAM17, ALB, ANGPT1, ANXA1, APOH, BACE1, BMP6, BTK, BTLA, C5, CARD8, CASP1, CAT, CCL3, CCR2, CCR6, CD28, CD36, CD4, CD40, CD40LG, CD44, CD86, CELA1, CHI3L1, COMP, CR1, CR2, CSF1, CSF1R, CSF2, CTSG, CTSK, CX3CL1, CX3CR1, CXCL10, CXCL12, CXCL6, CXCR3, CXCR4, DDX39B, EBP, ELANE, ENO1, ESRRA, FASLG, FCGR2B, FCGR3B, FLT1, FOS, FOXP3, FRZB, GPI, GZMB, HFE, HLA-DOA, HLA-DPB1, HMGB1, HSPA5, HSPD1, HTRA1, IFNB1, IL10RA, IL12A, IL12B, IL13, IL16, IL18BP, IL19, IL21, IL23A, IL33, IL37, IL6R, IL6ST, IL7, INS, ITGAM, ITGAV, ITGB2, JAM3, LRRK2, LTBR, LTF, MAPK14, MICB, MMP12, MMP2, MMP7, MMP8, MPO, MUC1, NFKBIA, NLRP3, NOS2, OSM, P2RX7, PADI2, PDE4B, PDE4D, PIK3CG, PIWIL1, PNP, PPARA, PRKCD, PSMB9, PTGDR, PTH, RAG2, RASGRP1, RELB, RELN, RIPK1, S100A12, S100A8, S100A9, S1PR1, SELE, SELL, SERPINH1, SH2D1A, SLC6A14, SPP1, STAT3, TEK, TF, TFRC, TGFB2, TIMP1, TIMP2, TNFAIP3, TNFRSF11A, TNFRSF13C, TNFSF12, TNFSF13, TNFSF13B, TNIP1, TRAF1, TYR, VCAM1, WAS, XDH

Column: Table5.XLSX-附表3-Unnamed_74
Caption: Click here for additional data file
Genes (151): ADAM17, ALB, ANXA1, BDKRB2, BGLAP, BLK, BMP6, BTK, C5, C5AR1, CARD8, CAT, CCL20, CCL3, CCR1, CCR2, CCR6, CD28, CD4, CD40, CD40LG, CD44, CD79A, CD80, CD86, CELA1, CHI3L1, CR1, CSF1, CSF1R, CSF2, CSF3, CTSB, CTSG, CTSL, CTSS, CX3CL1, CXCL1, CXCL10, CXCL6, CXCR3, CXCR4, DHODH, ELANE, ENO1, ERAP1, FASLG, FCGR2A, FCGR2B, FCGR3A, FCGR3B, FLG, FLT1, FOS, FOXP3, FRZB, G6PD, GPI, GZMB, HFE, HGD, HLA-A, HLA-DRA, HMGB1, HP, HSPA5, HSPB1, HSPD1, IFNB1, IL10RA, IL12A, IL13, IL18R1, IL21, IL23A, IL33, IL6ST, IL7, INS, IRAK1, ITGA4, ITGAM, ITGAV, ITGB2, JUN, KLRK1, LRRK2, LTB4R, LTF, MACIR, MAFB, MAP3K8, MAPK12, MAPK14, MAPK8, MBL2, MMP12, MMP2, MMP8, MPO, MUC1, NFKB1, NFKBIA, NLRP3, NOS2, NR4A2, OSM, P2RX7, PADI2, PDCD1, PDE4D, PIK3CD, PIK3CG, PIWIL2, PLA2G1B, PLA2G2A, PPARA, PRKCD, PRTN3, PSMB9, PTH, RASGRP1, RELB, ROCK2, S100A12, S100A8, S100A9, SFTPD, SIRT1, SLC36A2, SRF, STAT1, STAT3, TAGAP, TF, TFRC, TGFB2, TGFB3, TIMP1, TIMP2, TLR9, TNFAIP3, TNFAIP6, TNFRSF11A, TNFSF13, TNIP1, TRAF1, TSPO, TTR, TXNRD1, VCAM1

Column: Table5.XLSX-附表3-Unnamed_75
Caption: Click here for additional data file
Genes (136): AAK1, ADAM17, ANGPT1, ANXA1, ATIC, BACE1, BDKRB2, BGLAP, BMP6, BST1, BTK, BTLA, BTNL2, C4A, CALCA, CAT, CCL3, CCR1, CD28, CD36, CD4, CD40, CD40LG, CD86, CELA1, CHI3L1, CLEC16A, CR1, CSF1, CSF1R, CSF2, CSF3, CTSG, CTSK, CX3CL1, CX3CR1, CXCL1, CXCL10, CXCL12, CXCR3, FASLG, FBN1, FCGR2A, FCGR2B, FLT1, FOS, FOXP3, GNAQ, GPI, GZMB, HFE, HLA-A, HLA-DOA, HMGB1, HMGCR, HP, HSPA5, HTRA1, IFNB1, IL11, IL12B, IL13, IL19, IL1RAPL2, IL21, IL23A, IL33, IL6R, IL6ST, IL7, INS, IRAK1, ITGAL, ITGAM, ITGAV, ITGB2, JUN, MAEL, MAFB, MAP3K8, MAPK14, MAPK8, MBL2, MMP12, MMP2, MMP8, MTHFR, MUC1, NFKB1, NFKBIA, NLRP3, NOS2, NR3C1, OSM, P2RX7, PADI2, PDE4D, PIK3CD, PIK3CG, PIWIL2, PLA2G1B, PLA2G2A, PPP1CB, PRKCB, PSMB9, RASGRP1, RELB, RIPK1, S100A8, S100A9, S1PR1, SELE, SELL, SIRT1, SPP1, SRF, STAT1, STAT3, STEAP4, SYVN1, TEK, TF, TFRC, TGFB2, TGFB3, TIMP1, TIMP2, TLR1, TLR9, TNFAIP6, TNFRSF11A, TNIP1, TRAF1, TSPO, VCAM1, XDH

Column: Table5.XLSX-附表3-Unnamed_76
Caption: Click here for additional data file
Genes (141): ABCG2, ADAM17, AKR1B1, ALB, ALOX5, ANGPT1, ANXA1, ANXA5, ATIC, BGLAP, BLK, BMP6, BST1, BTK, BTNL2, C4B, C5AR1, CALCA, CASP1, CCL3, CCR1, CCR2, CD19, CD28, CD40, CD40LG, CD44, CD79A, CD80, CD86, CELA1, CILP, CR1, CSF1, CSF1R, CSF3, CTSK, CX3CL1, CX3CR1, CXCL10, CXCL12, CXCR4, CXCR5, ELANE, ESRRA, FASLG, FCGR2B, FLT1, FOS, FOXP3, FSTL1, GPI, HFE, HLA-A, HLA-C, HLA-DMB, HMGB1, HMGCR, HP, ICOS, IFNB1, IL10RA, IL11, IL12B, IL13, IL16, IL18BP, IL18R1, IL1RAPL2, IL21, IL23A, IL32, IL37, IL6ST, IL7, INS, IRAK1, ITGA4, ITGAL, ITGAM, ITGB2, JUN, KLRK1, LECT2, LRRK2, LTF, MAEL, MAP3K8, MAPK12, MAPK14, MAPK8, MBL2, MMP12, MMP7, MMP9, MTHFR, MUC1, NFKB1, NFKBIA, NR3C1, OSM, PADI2, PDCD1, PDE4B, PIK3CD, PIK3CG, PPARA, PRKCB, PRKCD, PTGDR, PTGS1, PTH, RELB, RELN, RIPK1, ROCK2, S100A12, S100A8, S100A9, S1PR1, SERPINH1, SFTPD, SH2D1A, SIRT1, SRF, STAT1, STEAP4, TF, TGFB2, TLR9, TNFAIP3, TNFRSF11A, TNFSF12, TNFSF13, TNFSF13B, TNIP1, TRAF1, TTR, TYR, VCAM1, XDH

Column: Table5.XLSX-附表3-Unnamed_77
Caption: Click here for additional data file
Genes (137): ADAM17, ADORA3, AKR1B1, ALB, ANGPT1, ANXA1, APOH, BGLAP, BST1, BTK, C5, CARD8, CASP1, CAT, CCL3, CCR1, CCR2, CD19, CD36, CD4, CD40LG, CD69, CD80, CD86, CELA1, COMP, CR1, CR2, CSF1, CSF1R, CSF2, CTSL, CX3CL1, CX3CR1, CXCL10, CXCR3, DDX25, DEK, ELANE, ENO1, ERAP1, ESRRA, FASLG, FCGR3A, FCGR3B, FLG, FLT1, FOS, FOXP3, FRZB, FSTL1, G6PD, GPI, HFE, HLA-A, HLA-C, HLA-DRA, HMGB1, HMGCR, HSPA5, HSPB1, HSPD1, ICOS, IFNB1, IL10RA, IL12A, IL12B, IL13, IL18R1, IL1RAPL2, IL21, IL23A, IL33, IL37, INS, IRAK1, ITGA4, ITGAL, ITGB2, JAM3, JUN, LRRK2, MAP3K8, MAPK14, MAPK8, MMP12, MMP14, MMP2, MMP8, MMP9, NFKBIA, NLRP12, NLRP3, NOS2, NR4A2, OPRD1, OSM, PADI2, PDE4B, PDE4D, PIK3CG, PNP, PPARA, PRKCB, PRKCD, PRTN3, PSMB9, PTGDR, PTH, REL, RELB, RELN, RIPK1, ROCK2, S100A8, S100A9, SGPL1, SIRT1, SPP1, SRF, STAT1, STAT3, TDRD7, TEK, TFRC, TGFB2, TGFB3, TIMP1, TIMP2, TLR9, TNFAIP3, TNFRSF11A, TNFSF13, TNFSF13B, TNIP1, TRAF1, WAS

Column: Table5.XLSX-附表3-Unnamed_78
Caption: Click here for additional data file
Genes (135): ADAM17, ADORA3, AKR1B1, ALOX5, ANGPT1, ANXA1, ANXA5, APOH, BDKRB1, BDKRB2, BMP6, BTK, BTLA, C4A, C5AR1, CASP1, CAT, CCL20, CCL3, CCR2, CCRL2, CD28, CD36, CD4, CD40, CD40LG, CD80, CD86, CELA1, CHI3L1, COMP, CSF1, CSF1R, CSF2RA, CTSK, CTSL, CTSS, CX3CL1, CXCL1, CXCL10, CXCL2, CXCL5, CXCR3, CXCR4, CXCR5, ELANE, FASLG, FCGR2B, FCGR3A, FCGR3B, FLG, FOS, FOXP3, FRZB, FSTL1, GNAQ, GPI, HLA-DOA, HMGB1, HMGCR, HSPA5, HSPD1, IFNB1, IL11, IL12A, IL12B, IL16, IL18R1, IL1RAPL2, IL23A, IL33, IL6ST, IL7, INS, IRAK1, ITGA4, ITGAL, ITGAM, ITGAV, ITGB2, JAM3, LRRK2, LTF, MACIR, MAP3K8, MAPK14, MAPK8, MICB, MMP12, MMP8, NFKB1, NFKBIA, NLRP12, NLRP3, NOS2, OSM, P2RX7, PADI2, PDE4D, PIK3CD, PIK3CG, PLA2G2A, PNP, PPARA, PRKCB, PRKCD, PRTN3, PTGS1, PTH, RASGRP1, RELB, RELN, RIPK1, ROCK2, S100A9, S1PR1, SELE, SERPINH1, SGPL1, SIRT1, SPP1, SRF, STAT1, STAT3, TEK, TFRC, TGFB3, TLR1, TLR9, TNFRSF11A, TNFSF13, TNFSF13B, TNIP1, VCAM1, VDR

Column: Table5.XLSX-附表3-Unnamed_79
Caption: Click here for additional data file
Genes (134): ACAN, ADORA3, ALOX5, ANGPT1, ANXA1, BACE1, BDKRB2, BLK, BMP6, BST1, BTK, BTNL2, C5, C5AR1, CAT, CCL3, CCN6, CCR1, CCR2, CD19, CD28, CD36, CD4, CD40, CD44, CD80, CD86, CDH11, CHI3L1, CR2, CSF1, CSF1R, CSF2, CSF2RA, CSF3, CTSK, CTSS, CX3CL1, CX3CR1, CXCL10, CXCL12, CXCL2, CXCR3, CXCR4, DDX39B, DHFR, DHODH, ELANE, FCGR2B, FOS, FOXP3, GPI, HFE, HLA-DMA, HLA-DOA, HMGB1, HMGCR, HSPA5, HSPD1, ICOS, IFNB1, IL11, IL12B, IL13, IL17RA, IL18R1, IL1RAPL2, IL21, IL22, IL23A, IL32, IL33, IL6R, IL6ST, IL7, ITGA4, ITGAV, ITGB2, JUN, LRRK2, LTBR, MACIR, MAFB, MAPK14, MBL2, MICB, MMP12, MMP14, MUC1, NFKBIA, NLRP12, NLRP3, NOS2, NPSR1, OPRD1, OSM, PDE4A, PDE4B, PIK3CG, PNP, PPARA, PPP1CC, PRKCB, PRKCD, PRTN3, PTH, RASGRP1, REL, RELN, ROCK2, S100A8, S100A9, S1PR1, SAA2, SELE, SIRT1, SLC19A1, STAT1, TEK, TFRC, TGFB2, TGFB3, TIMP2, TNFAIP3, TNFRSF11A, TNFRSF13C, TNFSF13, TNIP1, TRAF1, TSPO, TTR, VDR, WAS, XDH

Column: Table5.XLSX-附表3-Unnamed_80
Caption: Click here for additional data file
Genes (139): ADAM17, ANGPT1, ANXA1, APOH, ATIC, BACE1, BDKRB1, BDKRB2, BGLAP, BLK, BMP6, BTK, BTLA, C5, C5AR1, CARD8, CASP1, CAT, CCL20, CCL3, CCR1, CCR2, CD19, CD28, CD36, CD40LG, CD44, CD79A, CD80, CD86, CHI3L1, CR2, CSF1R, CTSF, CTSK, CTSL, CX3CL1, CX3CR1, CXCL10, CXCL12, CXCL5, CXCR3, CXCR4, DDX39B, ELANE, FASLG, FCGR3A, FLG, FLT1, FOXP3, G6PD, GNAQ, HFE, HLA-DMB, HMGB1, IFNB1, IL11, IL12A, IL12B, IL13, IL17RA, IL18R1, IL1RAPL2, IL22RA1, IL23A, IL37, IL6R, IL7, INS, IRAK1, ITGA4, ITGAL, ITGAV, ITGB2, JUN, KLRK1, LTBR, LTF, MAFB, MAP3K8, MAPK12, MAPK14, MAPK8, MMP8, MPO, NFKB1, NFKBIA, NLRP3, OPRD1, OSM, P2RX7, PDCD1, PDE4B, PDE4D, PIWIL2, PLA2G1B, PNP, PRKCB, PRKCD, PSMB9, PTGS1, PTH, REL, RELB, RELN, RIPK1, ROCK2, S100A12, S100A8, S100A9, S1PR1, SELE, SELL, SFTPD, SH2D1A, SIRT1, SLC19A1, SRF, STAT3, SYVN1, TAGAP, TEK, TF, TFRC, TGFB2, TGFB3, TIMP1, TIMP2, TINAGL1, TLR1, TLR9, TNFAIP3, TNFRSF11A, TNFRSF13C, TNFSF12, TSPO, VCAM1, WAS, XDH

Column: Table5.XLSX-附表3-Unnamed_81
Caption: Click here for additional data file
Genes (139): ABCG2, ADAM17, ADORA3, ALB, ALOX5, ANGPT1, ANXA1, APOH, ATIC, BACE1, BDKRB1, BDKRB2, BMP6, BST1, C5AR1, CALCA, CARD8, CASP1, CASP10, CAT, CCR1, CCR2, CD19, CD28, CD4, CD40, CD40LG, CD44, CD79A, CD80, CD86, CHI3L1, CLEC16A, CPT2, CR1, CR2, CSF1R, CSF3, CTSB, CX3CR1, CXCL1, CXCL10, CXCL12, CXCL2, CXCL6, CXCR3, CXCR4, DHODH, ESRRA, FBN1, FCGR2B, FCGR3A, FLT1, FOS, FOXP3, FRZB, HFE, HGD, HLA-A, HLA-C, HMGB1, HMGCR, HP, HSPB1, HSPD1, IFNB1, IL10RA, IL11, IL12A, IL12B, IL17RA, IL21, IL23A, IL6ST, INS, IRAK1, ITGAV, ITGB2, KLRK1, LRRK2, LTB, MAEL, MAPK14, MAPK8, MCL1, MICB, MMP14, MMP2, MMP8, MUC1, NFKBIA, NLRP12, NLRP3, NOS2, NR4A2, OSM, P2RX7, PADI2, PDE4B, PIK3CD, PIK3CG, PIWIL2, PLA2G2A, PPARA, PRKCB, PRKCD, PTGDR, PTH, RASGRP1, RELB, RELN, RIPK1, ROCK2, S100A12, S100A8, S100A9, SELL, SFTPD, SIRT1, STAT3, TEK, TFRC, TGFB2, TGFB3, TIMP1, TIMP2, TINAG, TLR1, TNFAIP3, TNFRSF11A, TNFRSF13C, TNFSF12, TNFSF13, TNFSF13B, TNIP1, TRAF1, TSPO, TYR, VDR

Column: Table5.XLSX-附表3-Unnamed_82
Caption: Click here for additional data file
Genes (133): AAK1, ADAM17, ALOX5, ANGPT1, BACE1, BDKRB1, BDKRB2, BLK, BST1, C5, C5AR1, CALCA, CARD8, CAT, CCL3, CCR2, CD36, CD4, CD40, CD40LG, CD44, CD79A, CD80, CD86, CHI3L1, CPT2, CR1, CR2, CSF1, CSF1R, CSF2RA, CTSG, CTSK, CTSL, CX3CL1, CX3CR1, CXCL1, CXCL10, CXCL12, CXCR4, DEK, DHODH, ELANE, ERAP1, FASLG, FBN1, FCGR2B, FLG, FOXP3, GNAQ, GPI, HLA-A, HLA-DOA, HLA-DRA, HLA-DRB5, HMGCR, HSPB1, HSPD1, HTRA1, ICOS, IFNB1, IL12A, IL13, IL17RA, IL21, IL6ST, IL7, INS, ITGAM, ITGAV, ITGB2, JUN, LTF, MAEL, MAPK12, MAPK14, MAPK8, MBL2, MCL1, MMP12, MMP2, MMP8, NFKB1, NFKBIA, NLRP12, NLRP3, NOS2, NR4A2, OPRD1, PDE4D, PIK3CD, PIK3CG, PLA2G1B, PNP, PPP1CC, PRTN3, PTGS1, PTH, RASGRP1, REL, RELB, RELN, RIPK1, ROCK2, S100A8, S100A9, SELL, SERPINH1, SFTPD, SIRT1, SPP1, SRF, STAT3, STEAP4, TEK, TF, TFRC, TGFB2, TGFB3, TIMP1, TLR1, TLR9, TNFAIP3, TNFAIP6, TNFRSF11A, TNFSF12, TNFSF13B, TRAF1, TSPO, TTR, VDR, WAS, XDH

Column: Table5.XLSX-附表3-Unnamed_83
Caption: Click here for additional data file
Genes (136): ACAN, ADAM17, AKR1B1, ALB, ANXA1, APOH, BDKRB1, BDKRB2, BMP6, BST1, BTK, BTLA, BTNL2, C4A, C5, C5AR1, CARD8, CCL20, CCL3, CCR1, CD28, CD4, CD40, CD44, CD80, CELA1, CHI3L1, CR1, CSF1R, CSF2, CSF3, CTSB, CTSG, CTSS, CX3CL1, CX3CR1, CXCL1, CXCL10, CXCL6, CXCR3, CXCR4, DDX39B, DHODH, ELANE, ERAP1, FASLG, FCGR2B, FLG, FLT1, FOXP3, FSTL1, G6PD, GAK, HFE, HLA-C, HLA-DMA, HLA-DMB, HLA-DOA, HLA-DRB5, HMGB1, HSPA5, HSPB1, HSPD1, ICOS, IFNB1, IL12A, IL12B, IL13, IL18BP, IL1RAPL2, IL21, IL23A, IL33, IL37, IL6ST, IL7, INS, ITGA4, ITGAL, ITGAM, ITGAV, JUN, KLRK1, LRRK2, LTF, MAFB, MAPK12, MAPK14, MBL2, MMP12, MPO, MVK, NFKB1, NFKBIA, NLRP3, NOS2, NPSR1, NR3C1, NR4A2, OLAH, PIK3CG, PLA2G2A, PNP, PPARA, PRKCD, PRTN3, PTH, RASGRP1, REL, RELB, RELN, ROCK2, S100A8, S1PR1, SELE, SERPINH1, SFTPD, SIRT1, SPP1, SRF, STAT3, TDRD1, TEK, TF, TFRC, TGFB2, TIMP1, TNFAIP3, TNFRSF11A, TNFRSF13C, TNFSF13, TRAF1, TSPO, TTR, WAS, XDH

Column: Table5.XLSX-附表3-Unnamed_84
Caption: Click here for additional data file
Genes (134): ADAM17, ADORA3, ALB, ANGPT1, ANXA5, APOH, ATIC, BDKRB1, BDKRB2, BLK, BST1, BTNL2, C4A, C4B, C5AR1, CARD8, CASP1, CAT, CCL20, CCL3, CCR1, CD28, CD36, CD4, CD40, CD40LG, CD44, CD80, CELA1, CHI3L1, CLEC16A, CR1, CSF1R, CSF2, CSF2RA, CSF3, CTSG, CX3CL1, CX3CR1, CXCL12, CXCL5, CXCR3, CXCR4, DDX39B, DEK, DHODH, EBP, ELANE, ENO1, ESRRA, FASLG, FBN1, FCGR2B, FCGR3A, FLG, FLT1, FOLR2, FOXP3, G6PD, GPI, HFE, HLA-A, HLA-C, HMGB1, HMGCR, HSPA5, HSPB1, HSPD1, IFNB1, IL11, IL12A, IL13, IL17RA, IL18R1, IL21, IL22, IL23A, IL6ST, IL7, INS, IRAK1, ITGAV, ITGB2, JAM3, JUN, KLRK1, LRRK2, MAFB, MAP3K8, MAPK14, MAPK8, MBL2, MICB, MMP8, MUC1, NFKB1, NFKBIA, NLRP12, NOS2, NR3C1, NR4A2, OLAH, OSM, P2RX7, PDE4D, PIK3CG, PIWIL1, PLA2G2A, PPARA, PRKCD, PRTN3, PTH, RASGRP1, REL, S100A8, S100A9, SELL, SFTPD, SIRT1, SPP1, STAT1, STAT3, TFRC, TGFB3, TIMP1, TLR9, TNFAIP3, TNFRSF11A, TNFSF13, TNIP1, TSPO, VCAM1, VDR, WAS

Column: Table5.XLSX-附表3-Unnamed_85
Caption: Click here for additional data file
Genes (135): ADAM17, ALOX5, ANGPT1, ANXA1, APOH, ATIC, BACE1, BDKRB1, BDKRB2, BGLAP, BLK, BST1, BTLA, C5, C5AR1, CALCA, CARD8, CASP1, CCL20, CCL3, CCR2, CD28, CD36, CD4, CD40, CD40LG, CD79A, CD86, CELA1, CHI3L1, CILP, CR1, CSF1R, CSF2RA, CSF3, CTSB, CTSS, CX3CL1, CXCL1, CXCL10, CXCL12, CXCL6, CXCR3, CXCR4, CXCR5, DDX39B, DHFR, ELANE, FCGR3A, FLT1, FOS, FSTL1, HFE, HLA-C, HMGB1, HMGCR, HSPA5, HSPB1, IFNB1, IL11, IL12A, IL12B, IL13, IL17RA, IL18BP, IL1R2, IL21, IL33, IL6ST, IL7, INS, IRAK1, ITGA4, ITGAM, ITGAV, ITGB2, JAM3, JUN, LRRK2, LTB, LTB4R, LTBR, LTF, MAFB, MAP3K8, MAPK14, MCL1, MMP12, MMP14, MMP8, NFKB1, NLRP3, NOS2, NR3C1, NR4A2, OSM, PADI2, PDCD1, PDE4B, PDE4D, PIK3CG, PIWIL2, PLA2G1B, PPARA, RAG2, REL, RELB, RELN, RIPK1, ROCK2, S100A8, S100A9, SELE, SELL, SFTPD, SPP1, SRF, STAT1, STAT3, TAT, TFRC, TGFB2, TGFB3, TIMP1, TIMP2, TLR1, TLR9, TNFAIP3, TNFAIP6, TNFRSF11A, TNIP1, TRAF1, VCAM1, WAS, XDH

Column: Table5.XLSX-附表3-Unnamed_86
Caption: Click here for additional data file
Genes (129): ADAM17, ALOX5, ANGPT1, ANXA1, BDKRB2, BGLAP, BMP6, BTK, C4B, C5, C5AR1, CALCA, CARD8, CASP1, CCL3, CCR1, CCR2, CCRL2, CD28, CD4, CD40, CD40LG, CD79A, CD80, CHI3L1, CSF3, CTSB, CTSG, CTSK, CTSL, CTSS, CX3CL1, CX3CR1, CXCL1, CXCL10, CXCL12, CXCR4, DDX39B, ELANE, ENO1, ERAP1, ESRRA, FASLG, FCGR3B, FLT1, FOXP3, FSTL1, GPI, HLA-C, HMGB1, HSPA5, HSPD1, ICOS, IL10RA, IL11, IL12B, IL13, IL18R1, IL19, IL21, IL33, IL37, IL6ST, IL7, INS, ITGA4, ITGAM, ITGAV, ITGB2, JUN, KLRK1, LTB, LTF, MAEL, MAFB, MAP3K8, MAPK14, MAPK8, MMP12, MMP8, MPO, MVK, NFKB1, NLRP3, NOS2, NR4A2, OSM, P2RX7, PADI2, PDE4D, PIK3CD, PIK3CG, PLA2G2A, PNP, PPARA, PRKCB, PRKCD, PRTN3, PTGDR, PTGS1, PTH, RASGRP1, RELB, RELN, RIPK1, ROCK2, S100A8, S1PR1, SELE, SFTPD, SH2D1A, SIRT1, SPP1, STAT3, SYVN1, TEK, TF, TFRC, TGFB2, TGFB3, TIMP1, TLR1, TLR9, TNFAIP3, TNFAIP6, TNFSF13B, TRAF1, TXNRD1, VDR

Column: Table5.XLSX-附表3-Unnamed_87
Caption: Click here for additional data file
Genes (131): ADORA3, AKR1B1, ALOX5, ANXA1, ANXA5, ATIC, BDKRB1, BGLAP, BMP6, BST1, C4B, C5, CALCA, CARD8, CASP10, CAT, CCL20, CCN6, CCR1, CCR2, CD28, CD36, CD40, CD40LG, CD44, CD80, CD86, CR2, CSF1, CSF1R, CTSB, CTSG, CTSK, CX3CL1, CX3CR1, CXCL10, CXCL12, CXCR4, CXCR5, EBP, ELANE, ENO1, FASLG, FCGR2B, FCGR3B, FLT1, FOXP3, FSTL1, GNAQ, GPI, HFE, HLA-A, HLA-C, HLA-DRA, HMGB1, HP, HSPA5, HSPB1, HSPD1, ICOS, IL11, IL12A, IL13, IL16, IL17RA, IL1R2, IL21, IL33, IL37, IL6ST, IL7, INS, IRAK1, ITGA4, ITGAL, ITGAM, ITGAV, ITGB2, JAM3, JUN, KLRK1, LRRK2, LTBR, LTF, MAPK14, MAPK8, MMP12, MPO, MUC1, NFKB1, NFKBIA, NLRP3, NPSR1, NR4A2, OPRD1, OSM, P2RX7, PDE4B, PDE4D, PIK3CD, PLA2G1B, PLA2G2A, PPARA, PPP1CB, PPP1CC, PRKCB, PRTN3, RASGRP1, REL, RELB, RIPK1, S100A8, S1PR1, SELE, SIRT1, SPP1, STAT1, STAT3, TAP2, TEK, TFRC, TGFB2, TGFB3, TLR1, TNFAIP3, TNFRSF11A, TNFRSF13C, TNFSF13, TNFSF13B, TNIP1, TSPO
